Gene lists read by software from the paper's tables and supplementary files (Rummagene). Names were converted to human gene symbols, whatever the organism studied; row order is not kept.

Genes (23): PTGS2, ANXA1, CXCL8, CCL2, IL7R, ALOXE3, ALOX12, KRT4, SOCS3, IL1B, CRISP3, CD36, PTGS1, CXCL2, CCN1, COL11A1, IL1A, IL1RN, CXCL1, SERPINB1, KRT2, IL6, CEACAM1
Column: v1.xml-Table_2-Gene_Symble

Paper: PMC3513699
